Source: Rummagene, which extracts columns of genes from supplementary tables. Genes are given as human symbols even where the study used another organism, and not in the table's order.

Genes (8): C2 C3 HDAC2 HDAC3 HDAC4 HDAC5 HDAC6 HDAC8
Column: 1756-6606-7-46-S1.xls-Additional_file_1_Table_S1-Additional_File_1_Supplemental_Table_1
Caption: subset of those monkeys. The HD monkeys examined in this study carry the exon **1**  Additional file 1: Table S1Transgenic monkey information  Click here for file

Paper: PMC4065582
